Source: Rummagene, which extracts columns of genes from supplementary tables. Genes are given as human symbols even where the study used another organism, and not in the table's order.

Genes (5): AR, EWSR1, MYC, NUPR1, PTPN1
Column: v1.xml-Table_1-Target

Paper: PMC7616887
